Paper: PMC12379478
Source: Rummagene, which extracts columns of genes from supplementary tables. Genes are given as human symbols even where the study used another organism, and not in the table's order.

Column: 12967_2025_Article_6973.nxml-Table_2-Key_target
Genes (7): ALB, MAPK8, HSP90AA1, IGF1, MMP9, ESR1, EGFR
